Paper: PMC7481959
Gene lists read by software from the paper's tables and supplementary files (Rummagene). Names were converted to human gene symbols, whatever the organism studied; row order is not kept.

Column: 7159340.f1.xlsx-supplementary_table_1-Node_1
Caption: Supplementary table 1: the detailed information about circRNA-miRNA-mRNA network  Click here for additional data file
Genes (2407): AASS, ABCA1, ABCA3, ABCA5, ABCA8, ABCC3, ABCC5, ABCE1, ABHD2, ABL1, ABLIM2, ABLIM3, ACACB, ACAD11, ACADVL, ACAP3, ACAT2, ACBD5, ACCS, ACLY, ACOT7, ACP1, ACSL3, ACSL5, ACTA1, ACTA2, ACTC1, ACTG1, ACTL6A, ACTN1, ACTR2, ACTR3, ACVR1B, ACY1, ADAM10, ADAM12, ADAMTS1, ADAMTS10, ADAMTS8, ADAMTSL3, ADARB1, ADD1, ADK, ADM, ADM2, ADORA2B, AEN, AGMAT, AGPAT2, AGPAT4, AGPAT5, AGRN, AHDC1, AHNAK, AHNAK2, AIF1L, AIMP2, AJUBA, AKAP12, AKAP19, AKR1B1, AKT3, ALDH1A1, ALDH5A1, ALG1, ALG8, AMMECR1, AMOT, AMOTL1, AMPH, AMT, ANGPTL2, ANK2, ANK3, ANKFY1, ANKH, ANKRD12, ANKRD44, ANKRD6, ANKRD9, ANLN, ANO5, ANP32A, ANTXR2, ANXA2, ANXA3, ANXA4, AOPEP, AOX1, AP1S1, AP1S2, AP1S3, APBB3, APEH, APEX2, APH1A, APLN, APRT, ARF6, ARGLU1, ARHGAP11A, ARHGAP18, ARHGAP23, ARHGAP24, ARHGAP8, ARHGEF17, ARHGEF26, ARHGEF37, ARHGEF5, ARID3A, ARL10, ARL4D, ARL6IP1, ARMC10, ARMCX1, ARMCX2, ARPC1B, ARPC5, ARRDC4, AS3MT, ASB9, ASF1B, ATAD2, ATAD3A, ATN1, ATOSA, ATP11A, ATP13A2, ATP1A1, ATP1B1, ATP1B2, ATP2B4, ATP5IF1, ATP5MC1, ATP6V1F, ATP8B1, ATP8B2, ATP9A, AURKA, AURKB, AVL9, AXIN2, AXL, AZIN1, B3GNT2, B3GNT5, BACC1, BACE2, BAG2, BAHCC1, BAIAP2L1, BAK1, BAMBI, BAX, BBC3, BBS1, BCAM, BCL10, BCL11B, BCL2, BCL2L1, BCL2L12, BCL2L2, BCL6, BCO2, BDH1, BEX1, BEX4, BICDL1, BID, BIRC5, BLM, BLNK, BLTP1, BMAL1, BMERB1, BMP4, BMP6, BNC2, BNIP3, BNIP5, BOC, BORA, BPNT1, BRCA1, BRCA2, BRCC3, BRI3BP, BRIP1, BRIX1, BTAF1, BUB1, BUB1B, BUD23, BYSL, BZW1, BZW2, C11orf96, C12orf75, C1GALT1, C1QL1, C1S, C1orf216, C22orf39, C2CD4A, C2orf15, C2orf72, C3orf52, C3orf70, C8orf76, CA9, CAB39L, CACNA2D1, CACNA2D3, CACNB2, CACYBP, CADM1, CADM2, CADM4, CALD1, CALR, CAMK1, CAMK2G, CAMTA2, CANT1, CAP2, CAPG, CAPN12, CAPRIN1, CAPRIN2, CARHSP1, CARMIL1, CARNMT1, CASD1, CASK, CASP2, CASP3, CASP6, CASP8, CASTOR1, CASZ1, CAV1, CAV2, CAVIN1, CBFA2T3, CBFB, CBS, CBX2, CBX3, CBX4, CBX6, CBX7, CCBE1, CCDC107, CCDC13, CCDC138, CCDC152, CCDC34, CCDC51, CCDC80, CCDC88A, CCL2, CCL3, CCL4L2, CCN5, CCNA2, CCNB1, CCND1, CCNE1, CCNE2, CCNF, CCNL1, CCNL2, CCNO, CCR6, CCT2, CCT3, CCT5, CCT6A, CCT8, CD109, CD164, CD276, CD2AP, CD44, CD46, CD47, CD55, CD99L2, CDA, CDC123, CDC25A, CDC42EP3, CDC42SE2, CDC6, CDCA2, CDCA3, CDCA4, CDCA5, CDCA7, CDCA8, CDCP1, CDH1, CDH11, CDH2, CDK1, CDK2, CDK3, CDK4, CDK5, CDK7, CDKN1C, CDKN2A, CDKN3, CDON, CDS1, CDX2, CEBPA, CEBPD, CELSR1, CELSR3, CEMIP2, CENPA, CENPE, CENPF, CENPH, CENPK, CENPL, CENPM, CENPN, CENPO, CENPP, CENPT, CENPV, CENPW, CEP55, CEP72, CEP85L, CERS6, CFAP263, CFD, CFH, CFL1, CFL2, CGN, CGREF1, CHAC1, CHAC2, CHAF1A, CHDH, CHEK1, CHFR, CHGA, CHL1, CHMP4C, CHRNA5, CHST10, CHST15, CHST3, CIAO2A, CIDEB, CIDEC, CIP2A, CIRBP, CISD2, CITED2, CITED4, CKAP2, CKAP2L, CKAP4, CKB, CKS1B, CKS2, CLASRP, CLCN3, CLCN6, CLDN1, CLDN11, CLDN12, CLEC2D, CLIC2, CLIC4, CLIP1, CLIP4, CLK2, CLN6, CLNS1A, CLPB, CLSPN, CLU, CMPK1, CMTM4, CMTM6, CMTM7, CMTM8, CMYA5, CNKSR1, CNN2, CNNM4, CNPY2, CNPY3, CNRIP1, CNTFR, CNTN4, CNTNAP1, CNTNAP2, CNTNAP3, CNTNAP3B, COL4A2, COL4A5, COLEC12, COMT, COPG2, COPZ1, COQ10A, COQ2, CORO2A, CORO2B, CORO6, COX16, CPA3, CPAMD8, CPD, CPE, CPEB1, CPLANE1, CPM, CPNE8, CPSF3, CREBRF, CRIPTO, CRLF1, CRLS1, CRMP1, CRY2, CRYBG2, CRYBG3, CSAD, CSE1L, CSF1, CSK, CSPG4, CSRP1, CSRP2, CSTB, CSTF2, CTC1, CTHRC1, CTIF, CTNNB1, CTNNBIP1, CTSC, CTSF, CTSS, CTXN1, CXADR, CXCL1, CXCL10, CXCL12, CXCL14, CXCL16, CXCL2, CXCL5, CXXC1, CXXC5, CYB561, CYB561D2, CYB5B, CYBRD1, CYCS, CYP1B1, CYP26B1, CYP2E1, CYP2S1, CYP39A1, CYP4F3, CYP51A1, CYRIB, CZIB, DAAM2, DACH1, DAP, DAPK1, DAPP1, DARS2, DBF4, DBI, DBN1, DBNDD1, DCAF12, DCAF13, DCAF8, DCHS1, DCK, DCLK2, DCUN1D4, DCUN1D5, DDAH1, DDOST, DDX17, DDX21, DDX3Y, DEMA1, DENND2B, DENND2D, DENND3, DENND4B, DENND5A, DEPDC1, DEPDC1B, DEPP1, DERL1, DHCR24, DHFR, DIAPH1, DIAPH3, DIO2, DIP2C, DIPK1B, DIXDC1, DKC1, DLC1, DLG3, DLGAP5, DMD, DMTF1, DMXL2, DNA2, DNAAF9, DNAH14, DNAJB11, DNAJB4, DNAJB5, DNAJC15, DNER, DOCK3, DOCK4, DOK4, DOLPP1, DPH1, DPM2, DPP3, DPY19L1, DPYD, DPYSL3, DSC2, DSCC1, DSEL, DSG2, DSN1, DSP, DST, DSTN, DTD1, DTL, DTNA, DTX2, DTX3, DTYMK, DUSP1, DUSP16, DUSP18, DUSP2, DUSP3, DUSP4, DUSP6, DYNC1I1, DYNC2H1, DZIP1, E2F1, E2F2, E2F3, E2F5, E2F7, E2F8, EBF1, EBPL, ECHDC2, ECHDC3, ECT2, EDAR, EDIL3, EDNRB, EEF1G, EEPD1, EFEMP1, EFHC2, EFNA1, EFNA3, EFNA5, EFNB1, EFNB2, EFTUD2, EHBP1, EHD2, EHD4, EHF, EID2B, EIF1AX, EIF1AY, EIF2AK1, EIF2S2, EIF3C, EIF3I, EIF4E, EIF5A, EIF5A2, ELAPOR1, ELF3, ELF4, ELK1, ELN, ELOVL6, ELOVL7, EMG1, EMILIN3, EML1, ENC1, ENO1, ENO2, ENO3, ENOPH1, ENOSF1, ENOX1, ENPP2, ENPP5, ENTPD7, ENTREP2, EPB41L3, EPB41L4A, EPB41L4B, EPCAM, EPHA2, EPHA4, EPHA7, EPHB2, EPHB4, EPHX4, EPM2A, EPN2, EPOP, EPSTI1, ERBB3, ERCC6L, EREG, ERH, ERLIN1, ERMP1, ERO1A, ERO1B, ESCO2, ESPL1, ESPN, ESRP1, ESRP2, ETFDH, ETS2, ETV4, EXO1, EXOSC3, EXOSC5, EXPH5, EYA2, EZH1, EZH2, EZR, F11R, F2R, F2RL1, F8, FA2H, FAABTP, FAAH2, FAM110B, FAM110C, FAM111B, FAM131A, FAM13B, FAM13C, FAM174C, FAM184A, FAM193B, FAM20C, FAM50B, FAM81A, FAM89A, FANCA, FANCD2, FANCF, FANCI, FAP, FAR2, FARSA, FASN, FAT4, FBL, FBLN1, FBLN5, FBXL15, FBXL2, FBXL7, FBXO17, FBXO22, FBXO27, FBXO32, FBXO34, FBXO45, FBXO5, FCHO1, FCHSD1, FDFT1, FDPS, FEN1, FERMT1, FERMT2, FEZF1, FGF13, FGF2, FGF7, FGFBP1, FGFR1, FGFR2, FGFR3, FGFRL1, FGL2, FHDC1, FHIP2B, FHL1, FHL3, FIBIN, FIGN, FIGNL1, FIRRM, FKBP1B, FKBP4, FKBP5, FLCN, FLNC, FLRT2, FLVCR1, FLYWCH1, FMN2, FN1, FNBP1, FNBP4, FOSL1, FOXA1, FOXF1, FOXF2, FOXM1, FOXN3, FOXP2, FOXP4, FOXQ1, FRK, FRMD4A, FRMD6, FRY, FSTL1, FSTL3, FTL, FTSJ1, FUCA1, FUCA2, FUT1, FUT4, FUT6, FUT8, FXN, FXYD5, FYCO1, FYN, FZD4, FZD7, G3BP1, G6PD, GAB1, GABARAPL1, GABBR1, GAD1, GADD45B, GALE, GALNT3, GALNT4, GALNT5, GALNT7, GAPDH, GART, GAS1, GAS7, GATA2, GATA6, GATAD2A, GATM, GBA2, GBP2, GCA, GCH1, GCLM, GCNT1, GCNT2, GDA, GDI2, GEM, GEMIN6, GFOD1, GFPT1, GFPT2, GGCT, GGH, GHR, GIMAP5, GINS1, GINS4, GJB4, GJC1, GK5, GKAP1, GLA, GLB1, GLCE, GLI3, GLIPR2, GLO1, GLRX3, GLS2, GLT8D2, GLYCTK, GMDS, GMNN, GMPS, GNAI1, GNAL, GNAO1, GNB4, GNG11, GNG2, GNL3, GNL3L, GNPDA1, GNPNAT1, GOLGA8A, GOLGA8B, GOLIM4, GOLM1, GPC3, GPD2, GPM6A, GPM6B, GPNMB, GPR146, GPR173, GPR39, GPRASP2, GPRC5A, GPRC5B, GPRC5C, GPSM1, GPSM2, GPT2, GPX3, GRB7, GREM2, GRIN2D, GRK5, GRPEL1, GRTP1, GRWD1, GSDME, GSK3B, GSPT1, GSR, GSS, GSTCD, GSTT2B, GTF2IRD1, GTF3A, GTPBP10, GTPBP4, GTSE1, GUCY1A1, GUCY1B1, GULP1, H2AX, H2AZ1, H2BC21, H3-3A, HAND1, HAND2, HAS3, HASPIN, HCFC2, HCLS1, HDAC4, HDAC7, HDAC9, HDDC3, HDGF, HDGFL3, HECTD2, HELLS, HERC1, HES2, HEXD, HFE, HHEX, HIC1, HJURP, HK2, HLA-A, HLA-DQA1, HLA-DRA, HLX, HMGA1, HMGA2, HMGB1, HMGB2, HMGB3, HMGCR, HMGCS1, HMGN1, HMMR, HNF1B, HNF4G, HNRNPA1, HNRNPA3, HNRNPAB, HNRNPF, HOOK1, HOXA4, HOXA5, HOXB3, HOXB4, HOXB8, HOXB9, HOXD10, HOXD11, HPRT1, HROB, HS6ST2, HSBP1, HSD17B12, HSP90AA1, HSP90AB1, HSPA12A, HSPA1A, HSPA2, HSPA4, HSPA5, HSPA8, HSPB7, HSPB8, HSPD1, HSPE1, HSPE1-MOB4, HSPG2, HSPH1, HTATIP2, HTRA1, HUNK, HYCC1, HYOU1, ICA1, IDH1, IDS, IER3, IFFO1, IFI30, IFI6, IFNGR2, IGF1, IGF2BP2, IGFBP4, IGFBP5, IGHMBP2, IGIP, IKBKE, IL16, IL17RE, IL1R1, IL22RA1, IL2RB, IL6R, IL6ST, IL7, ILDR1, ILF2, INA, INCENP, INPP4A, INPP5A, INPP5B, INPPL1, INSIG1, INTS6L, INTS7, INTU, IP6K3, IPO4, IQCJ-SCHIP1, IQGAP3, IRAG2, IRAK1, IRAK2, IRF2BPL, IRF8, ITGA1, ITGA11, ITGA2, ITGA5, ITGA6, ITGB3, ITGBL1, ITPA, ITPKB, ITPR1, JAG2, JAM3, JAZF1, JCAD, JMJD7-PLA2G4B, JPH1, JPH2, JPT1, JUP, KALRN, KANK2, KARS1, KAT2B, KATNAL1, KCNH2, KCNJ8, KCNK1, KCNK3, KCNMA1, KCNN3, KCNN4, KCNS3, KCTD12, KCTD14, KCTD15, KCTD5, KCTD7, KDELR1, KDELR2, KDELR3, KDM1B, KDM5D, KIAA0513, KIAA1549, KIF11, KIF14, KIF18A, KIF18B, KIF1A, KIF20B, KIF21B, KIF23, KIF2A, KIF2C, KIF4A, KIF5A, KIF5C, KIT, KITLG, KLC1, KLF15, KLF2, KLF4, KLF5, KLF9, KLHDC8B, KLHL13, KLHL17, KLHL21, KLHL29, KLHL5, KPNA2, KRT80, L1CAM, LACTB2, LAMA3, LAMA5, LAMB3, LAMP3, LAPTM4B, LARGE1, LARGE2, LARP6, LASP1, LATS2, LCN10, LDHA, LDLR, LDLRAD2, LDOC1, LEF1, LEFTY1, LFNG, LGALS1, LGALS3, LGR5, LGR6, LHFPL6, LIF, LIFR, LIMK1, LIN9, LIPH, LIX1L, LMAN2, LMBR1, LMBR1L, LMNB1, LMNB2, LMO3, LMO7, LMTK1, LNX2, LONRF2, LPCAT2, LPL, LPP, LRATD2, LRCH2, LRIG1, LRP11, LRP8, LRRC4B, LRRC59, LRRC61, LRRC8D, LRRC8E, LRRK2, LRRN2, LSM12, LSM4, LSM5, LUC7L, LUC7L3, LUM, LY6E, LY6G5B, LY75, LYAR, LYN, LYPLA1, LYPLA2, LZTR1, LZTS2, MACC1, MACF1, MACIR, MACROH2A1, MAD2L1, MAF, MAFK, MAGOHB, MAGT1, MAL2, MALL, MAMDC2, MAMLD1, MAN1C1, MAN2A2, MANEAL, MAP1B, MAP2K6, MAP3K12, MAP3K14, MAP3K3, MAP7, MAP7D1, MAP7D3, MAPK11, MAPK13, MAPK4, MAPK8IP3, MAPKAPK3, MAPKBP1, MAPRE3, MARCKSL1, MARK1, MARS2, MARVELD2, MATCAP1, MATN2, MBNL1, MBNL3, MCCC2, MCM10, MCM2, MCM3, MCM4, MCM5, MCM6, MCM7, MCOLN3, MDFIC, MDK, MDM4, MECOM, MEF2A, MEF2C, MEF2D, MEIS1, MEIS2, MEIS3, MELK, MERTK, MEST, MET, MEX3A, MFAP5, MFGE8, MGAT4B, MGAT5, MGST2, MICAL3, MIGA2, MITF, MIX23, MKI67, MKNK1, MLEC, MLLT11, MLXIPL, MMACHC, MMP15, MN1, MND1, MNX1, MOB2, MOCS1, MOCS3, MON2, MPDZ, MPP2, MPP3, MPPED2, MPST, MPZL3, MREG, MRNIP, MRPL14, MRPL15, MRPL17, MRPL19, MRPL30, MRPL37, MRPL42, MRPL48, MRPS16, MRPS23, MRPS28, MRPS33, MRPS35, MRTO4, MSH2, MSI2, MSMO1, MSRB3, MT1X, MT2A, MTAP, MTBP, MTCH2, MTDH, MTFR1, MTHFD1, MTHFD1L, MTHFD2, MTSS2, MXI1, MYB, MYBL2, MYC, MYCBP, MYEF2, MYEOV, MYH10, MYL6, MYLK, MYO10, MYO18A, MYO1B, MYO1D, MYO5A, MYO5B, MYO6, MYOCD, MYSM1, MZF1, MZT1, N4BP2L1, NAB2, NACC2, NAP1L2, NAP1L5, NARS2, NAT1, NAV1, NAV2, NBEA, NCAM1, NCAPD2, NCAPD3, NCAPG, NCEH1, NCLN, NCOA7, NCOR2, NCS1, NDFIP2, NDRG4, NDST2, NECTIN1, NECTIN2, NECTIN4, NEFL, NEFM, NEGR1, NEIL1, NEIL3, NEK2, NEK6, NEK9, NETO2, NEU1, NEURL1B, NEURL4, NFATC1, NFATC4, NFIC, NFKBIE, NGF, NHP2, NHSL3, NIBAN1, NICN1, NID1, NINL, NIP7, NIPAL4, NIPSNAP1, NISCH, NKTR, NKX3-2, NLE1, NLGN1, NLGN2, NLN, NME1-NME2, NME2, NMU, NOB1, NOL10, NOLC1, NOVA1, NPEPL1, NPHP3, NPM1, NPM3, NPR3, NPTX1, NPTX2, NQO1, NR1I2, NR2C2AP, NR3C1, NRARP, NRAS, NRN1, NRP2, NRXN1, NRXN3, NSDHL, NSG1, NT5DC1, NT5DC2, NT5DC3, NTN1, NTRK2, NUAK2, NUCLEOLIN, NUDCD1, NUDT15, NUDT19, NUDT21, NUDT4, NUDT4B, NUDT8, NUF2, NUFIP1, NUMBL, NUP155, NUP210, NUP37, NUP62CL, NUPR1, NUSAP1, NUTF2, NXF1, NXT2, OAS1, OAS2, OAS3, OCIAD2, OCLN, ODC1, OGT, OIP5, OLA1, OLFM1, OLFML2A, OLR1, OPN3, OSBPL1A, OSBPL3, OSMR, OSR1, OSTC, OTUB2, OTULINL, OTX1, OVOL2, P2RY1, P4HA1, P4HB, PA2G4, PABPC1, PACC1, PAICS, PAK1IP1, PAK6, PALLD, PALMD, PAN2, PANK1, PAPLN, PAQR4, PARD6B, PARD6G, PARP4, PARP6, PARVA, PBK, PBX1, PBX2, PBX3, PBXIP1, PCDH7, PCDHGB7, PCDHGC3, PCK2, PCLAF, PCNA, PCOLCE2, PCSK5, PCSK6, PCSK9, PDCD2L, PDE3A, PDE3B, PDE4D, PDE5A, PDE8B, PDIA3, PDIA6, PDK4, PDLIM2, PDLIM7, PDRG1, PDSS1, PDXK, PDZD11, PDZD8, PDZRN3, PEG10, PELI2, PELI3, PER1, PER3, PERP, PEX7, PFDN2, PFDN4, PGAM5, PGCKA1, PGD, PGK1, PGM3, PHB1, PHF1, PHF21A, PHLDA1, PHLDA2, PHLDA3, PHLDB1, PHLDB2, PI15, PI3, PI4K2B, PID1, PIEZO2, PIGT, PIGU, PIGW, PIGY, PIK3AP1, PIK3R1, PIK3R2, PINK1, PIP5K1C, PITPNM2, PITPNM3, PITX1, PITX2, PJA2, PKD1, PKD2, PKDCC, PKHD1L1, PKMYT1, PKP2, PLA2G4A, PLAGL2, PLAU, PLAUR, PLCB4, PLCL1, PLEK2, PLEKHA6, PLEKHB2, PLEKHG2, PLEKHG4, PLEKHH2, PLEKHO1, PLEKHO2, PLK1, PLK4, PLOD3, PLPP1, PLPP3, PLPPR2, PLS1, PLSCR4, PMAIP1, PMEPA1, PMM2, PMP22, PNISR, PNMA1, PNO1, PNP, PNPLA4, PNPO, POC1A, POC1B, POFUT1, POGZ, POLB, POLE3, POLI, POLQ, POLR1A, POLR1B, POLR1C, POLR1G, POLR2D, POLR3G, POLR3K, POMP, POP1, POPDC1, POU5F1B, PPA1, PPARG, PPARGC1B, PPAT, PPIA, PPIB, PPIH, PPIL1, PPM1G, PPM1H, PPM1M, PPP1R12A, PPP1R12B, PPP1R12C, PPP1R13L, PPP1R14B, PPP1R14C, PPP1R3C, PPP1R3E, PPP2R3A, PRAG1, PRC1, PRDM6, PRDM8, PRDX5, PRELID1, PRELID2, PRELID3B, PREP, PRICKLE1, PRICKLE2, PRIM1, PRIM2, PRIMA1, PRKAA2, PRKAB2, PRKAR2B, PRKCB, PRKCZ, PRKDC, PRKG1, PRKX, PRLR, PRMT3, PRNP, PROCR, PRORP, PROSER1, PRPF19, PRPF39, PRPF40A, PRPF40B, PRPS2, PRR11, PRR13, PRR15, PRR5L, PRRG4, PRSS16, PRSS22, PRUNE2, PSAT1, PSD4, PSMA2, PSMA5, PSMB2, PSMD14, PSME3, PSMF1, PSRC1, PTBP1, PTBP2, PTBP3, PTDSS1, PTER, PTGES3, PTGS1, PTK7, PTMA, PTPN14, PTPN21, PTPN3, PTPRM, PTPRS, PTX3, PUDP, PUM3, PUS7, PVR, PXDN, PXMP4, PYCR3, QKI, RAB10, RAB11A, RAB11FIP1, RAB11FIP4, RAB12, RAB15, RAB20, RAB23, RAB31, RAB34, RAB3IP, RAB5IF, RAB6B, RAB9B, RABL2A, RAC2, RACGAP1, RACK1, RAD18, RAD51, RAD51AP1, RAD52, RAD54B, RAI2, RALA, RALGAPA1, RAN, RANGAP1, RAP1A, RAPGEF3, RAPGEFL1, RARB, RASD1, RASD2, RASSF8, RBFOX2, RBL1, RBM24, RBM38, RBM47, RBM5, RBM6, RBMS1, RBMS3, RBPMS, RBPMS2, RCC1, RCC2, RCL1, RCN1, RDH5, RDX, REC8, RECK, REEP1, REEP2, REPS2, RERG, REV3L, RFC3, RFC4, RFC5, RFK, RFLNB, RFT1, RFWD3, RFX2, RGL1, RGL2, RGMA, RGS1, RGS10, RGS16, RGS2, RHOB, RHOF, RHOQ, RHOT2, RHOV, RHPN2, RILPL1, RIMKLB, RIMS3, RMI1, RNASET2, RNF114, RNF128, RNF146, RNF150, RNF217, RNF43, RNPC3, ROR1, ROR2, RORA, RORC, RP2, RPE, RPIA, RPL26L1, RPL27A, RPL28, RPL36A, RPL37, RPL39L, RPN1, RPN2, RPP25, RPRM, RPS19, RPS3, RPS4Y1, RPS6KA1, RPS7, RPS9, RRAS, RRBP1, RRM1, RRM2, RRP1, RRP12, RRP7A, RSKR, RSL1D1, RSPO2, RSPO3, RTKN, RTKN2, RTL8B, RTL8C, RTN4R, RUBCNL, RUFY2, RUFY3, RUMY1, RUNX1, RUNX1T1, RUVBL2, S100A10, S100A11, S100A16, S100A6, S100P, S1PR1, S1PR3, SALL2, SALL4, SAMD10, SAMD12, SAMD4A, SAMD5, SAMHD1, SASH1, SATB1, SATB2, SAXO6, SCAPER, SCARA3, SCARA5, SCARB1, SCD, SCD5, SCG2, SCHIP1, SCMH1, SCN1B, SCN9A, SCNN1A, SDC1, SDC2, SDR16C5, SEC23B, SEC61A1, SEL1L3, SELENOI, SEMA3B, SEMA4C, SEMA4G, SEMA6A, SEMA6D, SERBP1, SERINC5, SERPINB1, SERPINB5, SERPINE2, SET, SETBP1, SF3B3, SFRP1, SFRP2, SFXN1, SFXN2, SGCB, SGO1, SGO2, SGSM2, SGSM3, SH2B1, SH2D2A, SH2D4A, SH3BGR, SH3BGRL, SH3BGRL2, SH3BP4, SH3BP5, SH3KBP1, SHANK3, SHB, SHCBP1, SHISAL1, SIDT2, SIGMAR1, SIK3, SIM2, SIN3B, SINHCAF, SIPA1L2, SIPA1L3, SKA1, SKA3, SKIL, SKP2, SLAIN1, SLBP, SLC12A2, SLC12A4, SLC12A8, SLC16A2, SLC19A1, SLC1A4, SLC24A3, SLC25A12, SLC25A15, SLC25A22, SLC25A23, SLC25A24, SLC25A27, SLC25A28, SLC25A4, SLC25A42, SLC25A5, SLC26A11, SLC27A2, SLC29A2, SLC2A1, SLC2A4, SLC31A1, SLC35A2, SLC35A3, SLC35B2, SLC35C1, SLC35E4, SLC35F1, SLC35F2, SLC37A1, SLC37A4, SLC39A11, SLC39A13, SLC39A8, SLC3A1, SLC40A1, SLC44A1, SLC4A4, SLC4A7, SLC5A6, SLC6A6, SLC7A1, SLC7A11, SLC7A2, SLC7A5, SLCO2A1, SLCO4A1, SLFN11, SLFN12, SLIT2, SLMAP, SMAD9, SMAGP, SMARCA1, SMARCC1, SMARCD3, SMC1A, SMC2, SMCHD1, SMS, SMYD1, SMYD2, SNAP25, SNCA, SNCG, SND1, SNPH, SNRPB, SNRPB2, SNRPC, SNRPD1, SNRPD3, SNRPE, SNRPG, SNRPN, SNTB1, SNU13, SNX10, SNX8, SOBP, SOCS2, SORBS1, SORBS2, SORD, SORL1, SOWAHA, SOX17, SOX2, SOX4, SOX9, SP6, SPAG1, SPARC, SPART, SPEG, SPIN4, SPINT2, SPIRE2, SPOCK1, SPON1, SPOP, SPP1, SPRING1, SPTBN2, SPTBN4, SQLE, SRD5A1, SRD5A3, SRF, SRI, SRPK1, SRPRB, SRPX, SRRM2, SRSF11, SRSF5, SS18L2, SSBP2, SSR1, SSRP1, ST3GAL3, ST3GAL5, ST3GAL6, ST6GAL1, ST6GALNAC6, STARD13, STARD8, STARD9, STAT1, STAT2, STAT5B, STC2, STEAP3, STIMATE-MUSTN1, STK33, STK36, STMN1, STOM, STON1, STRADA, STRBP, STT3A, STX2, STX3, STXBP2, STYXL1, SUB1, SUGT1, SULT4A1, SUMO2, SUN2, SURF4, SUSD1, SUV39H1, SUV39H2, SV2A, SVEP1, SVIL, SYAP1, SYDE1, SYN2, SYNCRIP, SYNE1, SYNGAP1, SYNGR1, SYNGR2, SYNM, SYNPO, SYPL2, SYT11, SYT7, SYTL4, TAC1, TACC1, TACSTD2, TAF1C, TAGLN2, TALDO1, TAP1, TAP2, TBC1D17, TBC1D2, TBC1D4, TBC1D7, TBKBP1, TBX1, TCEA2, TCEAL1, TCEAL4, TCEAL7, TCF19, TCF20, TCF3, TCF4, TCF7, TCF7L1, TCP11L2, TDO2, TDP1, TEAD2, TEAD3, TEAD4, TEDC2, TEF, TENT5B, TESC, TESMIN, TFAM, TFAP4, TFB2M, TFCP2L1, TFDP1, TFRC, TGDS, TGFA, TGFB1I1, TGFBI, TGFBR3, TGIF1, TGIF2, THNSL1, THOC3, THRB, THY1, TIFA, TIGD2, TIGD7, TIMCC, TIMELESS, TIMM13, TIMM8A, TIMP2, TIMP3, TIPE1, TIPIN, TJP2, TK1, TLCD3A, TLN1, TLX1, TM4SF1, TM9SF2, TMBIM4, TMBIM6, TMC7, TMCO1, TMED10, TMED2, TMED3, TMED9, TMEM100, TMEM106C, TMEM123, TMEM141, TMEM164, TMEM167A, TMEM182, TMEM185B, TMEM200B, TMEM209, TMEM25, TMEM33, TMEM35A, TMEM38B, TMEM41A, TMEM45B, TMEM47, TMEM68, TMEM87B, TMEM97, TMOD1, TMOD2, TMPO, TMPRSS2, TMPRSS3, TMSB10, TMSB4X, TMT1A, TMTC1, TMTC4, TNC, TNFRSF10A, TNFRSF11B, TNFRSF12A, TNFRSF21, TNFSF11, TNFSF12, TNFSF9, TNRC6A, TNS1, TOM1L1, TOM1L2, TOMM20, TOMM22, TOMM34, TOMM40, TOMM6, TOP1, TOP2A, TOX3, TP53, TP53INP1, TP53INP2, TP53RK, TP73, TPCN2, TPD52, TPM1, TPM2, TPM3, TPMT, TPPP, TPX2, TRAF4, TRAM1, TRANK1, TRIAP1, TRIB1, TRIB2, TRIB3, TRIM14, TRIM16, TRIM2, TRIM22, TRIM24, TRIM29, TRIM9, TRIP10, TRIP13, TRMT6, TRO, TRPC1, TRPS1, TRUB1, TRUB2, TSC22D3, TSFM, TSHZ3, TSN, TSPAN13, TSPAN18, TSPAN2, TSPAN3, TSPAN4, TSPAN6, TSPAN7, TSPAN8, TSPO, TSPYL2, TTC14, TTC23, TTC28, TTC9, TTF2, TTK, TTLL11, TTLL12, TTLL7, TTYH3, TUB, TUBA1A, TUBB2A, TUBB2B, TUBB3, TUSC3, TUT4, TWF1, TXNDC12, TXNDC5, TXNIP, TYMS, UBAC2, UBE2C, UBE2E2, UBE2N, UBE2QL1, UBE2T, UCHL3, UCHL5, UCK2, UCP2, UGGT1, UGT8, UHRF1, ULK1, ULK2, ULK3, UMPS, UNG, UNKL, URB2, USP2, USP43, USP6NL, UST, UTP18, UTP4, VAMP1, VAMP2, VAMP8, VARS1, VAV3, VCL, VDAC1, VDR, VEGFB, VGLL3, VIM, VKORC1L1, VOPP1, VPS13A, VPS25, VPS35, VPS35L, VRK1, VSNL1, WASF1, WASF3, WDHD1, WDR12, WDR19, WDR27, WDR3, WDR4, WDR43, WDR6, WDR77, WIPF1, WNT5B, WSB1, WTIP, WWC1, WWC2, WWTR1, XBP1, XPOT, XYLB, YARS1, YARS2, YDJC, YEATS4, YIPF4, YRDC, YWHAB, YWHAE, YWHAZ, ZBTB33, ZBTB4, ZBTB47, ZBTB9, ZCCHC24, ZDBF2, ZDHHC11, ZDHHC12, ZDHHC13, ZDHHC17, ZDHHC20, ZDHHC9, ZEB1, ZEB2, ZFC3H1, ZFHX4, ZFP28, ZFP36, ZFP36L1, ZFP64, ZFPM2, ZNF10, ZNF134, ZNF185, ZNF208, ZNF211, ZNF217, ZNF248, ZNF25, ZNF266, ZNF28, ZNF300, ZNF302, ZNF304, ZNF333, ZNF334, ZNF337, ZNF367, ZNF382, ZNF468, ZNF493, ZNF512, ZNF512B, ZNF516, ZNF532, ZNF540, ZNF549, ZNF606, ZNF626, ZNF655, ZNF662, ZNF667, ZNF671, ZNF695, ZNF703, ZNF75A, ZNF853, ZNF862, ZNF90, ZNRF3, ZRANB1, ZRANB2, ZSCAN18, ZSWIM4, ZWILCH, ZWINT, ZZEF1
